Paper: PMC8924570
Source: Rummagene, which extracts columns of genes from supplementary tables. Genes are given as human symbols even where the study used another organism, and not in the table's order.

Column: 41598_2022_8311_MOESM1_ESM.xlsx-FA_52-18_Protein_intensities-T_Gene_names
Caption: the fraction of each immunoglobulin isotype bound to MSU crystals and zymosan (Fig. 1a, “**Supplementary Dataset**)  Supplementary Information 1
Genes (322): APOD, LUM, PLA2G7, SPP2, PGD, TF, AZGP1, ZG16, PIGR, MEIOB, A2M, RPL34, PRTN3, FGG, CTSD, HTRA1, MASP1, KRT82, PZP, VASP, SERPINE2, F2, KRT10, MYH9, IGFBP3, C8A, GAPDH, CNDP1, CA1, GP1BA, HSP90AA1, EFEMP1, KRT9, SLC25A11, ORM1, AFM, F10, APOA2, FAM107B, KRT16, PPBP, TTN, CASP14, SERPING1, A1BG, SERPINA4, TAGLN3, ABCD4, FERMT3, KRT78, TAGLN, SPICE1, JUP, TALDO1, F8, TNXB, C4A, PFN1, FGL1, C1RL, APOF, APOB, GOLGB1, C5, CPN1, ATRN, AHSG, CDH5, GCA, KIAA1586, F5, RHOA, MSN, HGFAC, APOM, C4BPB, FGA, KLKB1, FN1, CCN2, BLVRB, DNAJC3, RNASE4, AGT, PKM, MINPP1, PRG4, SERPINF1, PLTP, PPIA, CRP, LDLR, LRPPRC, MASP2, GSN, ARG1, TTR, CRTAC1, C8B, MPO, C7, S100A7, APOC4, FABP5, B2M, DSC1, HRG, FBN1, PCSK9, C1QC, KRT14, GPLD1, SERPINA7, SERPINA10, APOA5, F12, KNG1, ORM2, APOH, C2, C9, PON1, MARCO, LPL, GC, SERPINA1, C6, OIT3, MST1, PROZ, PKP1, AHCY, HSP90B1, HBB, APOC1, IQGAP1, LYZ, CD5L, APP, TRIM13, PROS1, PRCP, SLC25A5, LPA, SERPIND1, CD14, C4BPA, HP, KRT4, F11, KRT17, ITIH1, LGALS3BP, COL18A1, RBP4, BPI, PGLYRP1, FBLN5, HBD, ITIH3, MDH2, SERPINA6, PROC, UTRN, APOL1, CPN2, ANG, HPX, PGK1, AZU1, VARS1, HPR, ATP5F1A, SRGN, PELP1, PGLYRP2, ENO1, FCN3, PDIA6, C1QB, CLU, SECTM1, APOC3, PF4, H4C1, S100A9, ADIPOQ, PIP, ALB, MAN1A1, TGFB1, DHX9, ATP5F1B, SAA2, CEP63, CALML5, APMAP, ITIH2, SF3B1, FLNA, BCHE, CDSN, KIAA1210, CFHR1, CFB, SERPINF2, APOA4, BEND6, LRG1, C1QA, PCOLCE, LBP, S100A8, SERPINA3, PHF8, ITIH4, CFI, F13A1, C3, FCN2, CAMP, EIF4A3, VTN, MMP9, FLG, DCD, CHI3L1, HYAL1, MNDA, CFHR5, C4B, APOE, GSTP1, SERPINB12, COLEC10, TADA2B, TPM4, SLC25A3, GPX3, KRT6A, LCN2, RPL30, TSKU, HRNR, ADAMTSL4, DSP, TEK, DSG1, CAT, CFD, VASN, CFP, SERPINC1, VIM, SELENOP, PF4V1, INPP5D, TPP2, LTF, F13B, APCS, CSTA, F9, C8G, LDB1, CFH, CP, PLG, CTSG, IARS1, PCYOX1, MBL2, CFHR2, SERPINA5, CPB2, QSOX1, AMBP, RAN, C1S, CORO1A, LTBP1, ECM1, KRT5, SAA1, KRT13, TLN1, IGFALS, FLG2, FGB, DST, HSPA5, KRT1, HABP2, MMRN1, EFCAB8, RARRES2, GFM2, CLEC3B, ALDOB, KRT31, HSPA9, KRT77, PSMA6, RAB7A, CFL1, SHBG, PLEK, CNKSR3, THBS1, RPS7, HSP90AB1, CAP1, RPS13, KRT85, C1R, HYOU1, ANGPTL3, KRT2, CLIC1, VWF, APOA1, FBLN1
